Paper: PMC7405635
Gene lists read by software from the paper's tables and supplementary files (Rummagene). Names were converted to human gene symbols, whatever the organism studied; row order is not kept.

Column: ol-20-04-11873.nxml--Gene_symbol
Caption: The top 50 correlated genes with CD38 expression in SKCM were investigated using GEPIA2 (**Table II**)  Top 50 ranked CD38 correlated genes in TCGA-SKCM datasetTIGITTBX21PLEKZBP1CCR2LAX1SLASAMSN1CXCR6PIM2SIRPGGBP5GNGT2SLA2SLAMF6IL2RBSH2D1AAKAP5GCH1ITGALCD2SCIMPUSP30-AS1ICOSIL10RACD86IL21RGIMAP5GIMAP4IGSF6NCKAP1LTRGV10CD8BCXCL9CXCR2P1TRGC2FAM26FITGB7GPR171CD8ATRGV2CD80ABCD2CD27RP11-493L12.5DOK2LILRB1CCL4CCL25AC104820.2
Genes (43): ABCD2, AKAP5, CALHM6, CCL25, CCL4, CCR2, CD2, CD27, CD80, CD86, CD8A, CD8B, CXCL9, CXCR6, DOK2, GBP5, GCH1, GIMAP4, GIMAP5, GNGT2, GPR171, ICOS, IGSF6, IL10RA, IL21R, IL2RB, ITGAL, ITGB7, LAX1, LILRB1, NCKAP1L, PIM2, PLEK, SAMSN1, SCIMP, SH2D1A, SIRPG, SLA, SLA2, SLAMF6, TBX21, TIGIT, ZBP1
